Paper: PMC11599737
Source: Rummagene, which extracts columns of genes from supplementary tables. Genes are given as human symbols even where the study used another organism, and not in the table's order.

Column: Table1.xlsx-Sheet1-Protein_name_in_Olink_platform
Genes (1074): SSC4D, UBAC1, SPINT1, SIRT5, CLEC11A, ARHGEF12, NID2, PTPRF, KLK11, WNT9A, LILRB5, MYO9B, RRM2B, SELPLG, TNFRSF13C, DSC2, IL17F, PXN, CES2, LRP1, EZR, GGT5, PRELP, ISLR2, HNMT, IFI30, FURIN, CD244, KLRD1, ABL1, HAVCR1, TNFRSF11A, CD93, APEX1, SCARB2, NUCB2, PRDX5, IL17RB, IL16, MMP2, NPPB, EPHB4, PADI2, DRG2, LYN, NAAA, GALNT3, LGMN, MERTK, TF, CST6, PTPRS, GZMH, ALPP, NTRK2, FCGR2A, PFKM, IKZF2, KLK12, GPA33, PLXNB2, ENTPD6, SRPK2, FKBP1B, INPPL1, KRT19, COLEC12, APP, GSAP, IFNLR1, CSTB, CRIP2, GNLY, OMG, SPOCK1, LAIR1, KLB, CD164, CCL28, MMP10, CNTNAP2, LILRB2, RET, SELE, CEACAM8, PRTG, GRAP2, PAPPA, SERPINA12, FOSB, PLA2G4A, GDNF, SMAD1, NECTIN2, CD6, PRTN3, CTSZ, ITGAM, ENAH, RCOR1, USP8, EPHA2, CRX, SEZ6L2, NRP2, TCL1A, SIGLEC7, NBL1, VEGFD, DCTPP1, BACH1, CPM, BAMBI, NDRG1, MAGED1, KITLG, IL10RB, CPXM1, CKAP4, DPEP2, DPP6, CXCL12, ITGB6, PRKRA, AGR2, PSMA1, SIGLEC6, ATP6AP2, CCL11, LILRA5, CD59, RGS8, MYOC, IL12RB1, TMPRSS15, SORCS2, RTN4R, IFNG, PDCD1LG2, AKR1B1, RASA1, PTPN1, ITGB1, USO1, GAMT, SLITRK6, ARHGAP25, ACAA1, OMD, REN, S100A11, VEGFA, CXCL11, PAM, NINJ1, CANT1, ADGRB3, SERPINB8, PON3, VAT1, NEFL, NPM1, PRSS2, TNFRSF19, KLK10, BCAM, TBCB, CDON, VPS53, C2, MILR1, VPS37A, CERT1, GP6, CES1, DPP7, CD58, CRIPTO, IGF2R, CCL13, PCSK9, CCL14, SIGLEC10, CALCOCO1, INPP1, CA1, BLVRB, PCDH17, CD38, IL17A, NUDT5, ADAM15, CLSTN2, ERBB2, ARTN, MAX, LRP11, DUSP3, HSP90B1, ARSA, ACE2, F7, FCRLB, SOST, LHB, FGF2, NOS3, AGR3, MEGF9, KLK4, CDH6, TYRO3, FKBP5, NTF3, IRAK1, ECE1, HLA-E, CD300LF, CA4, PEAR1, SUMF2, TNFRSF12A, CXCL9, TIE1, CD5, MAP2K6, SAA4, KLK6, HAO1, PCOLCE, PTP4A1, MDGA1, FAP, ENTPD2, ST3GAL1, ARNT, KIRREL2, NCS1, SELL, SPARC, GFER, S100P, NAMPT, CPA1, CA2, ITGAV, CRHBP, RARRES1, SCARF1, ANXA1, PRDX3, DPEP1, ROR1, FOXO3, SPINK4, IL32, CBLN4, TNR, MEPE, METRNL, STK4, LYAR, VASH1, SMOC1, CADM3, DAPP1, ASAH2, DCN, DEFA1, TIMP1, CCL21, PSMD9, LAMP3, PLXNB1, FKBP7, AMBP, SNCG, ITGA5, FGR, GALNT10, CX3CL1, CTSD, IL3RA, IL6R, NRTN, F11, PEBP1, PILRB, CCL4, CTSH, TGM2, CA5A, NF2, MMP7, ROBO1, PTH1R, CD27, ZBTB17, TCN2, CLEC1B, FOLR1, EDAR, CCL7, ENTPD5, HMOX2, TAFA5, CLEC1A, SPON1, BCL2L11, IL12B, ITGB2, ADM, ADA, AMIGO2, CST3, PPP1R2, GFRA2, ILKAP, CCL3, SCGB3A1, IL4, MOG, PARK7, TRIM5, ENO2, METAP1D, COL9A1, CGA, AREG, LXN, HCLS1, NFATC1, GCG, IGFBP6, CAMKK1, ING1, CNTN2, INHBC, IMPA1, SPARCL1, QPCT, C1QTNF1, SMPD1, IL27, GZMB, CA6, FASLG, AFP, GALNT2, STX8, MASP1, SORT1, ERP44, LRRN1, PAG1, CXCL10, CD33, HTRA2, HEXA, IGFBP3, TEK, NPY, AKT1S1, RPS6KB1, B4GALT1, EIF4B, GZMA, TNFSF13, BRK1, PDGFRB, FLRT2, FABP9, CCL5, DFFA, ICAM4, LACTB2, FADD, AOC3, APLP1, IQGAP2, THPO, GOPC, PRDX6, CDH15, DDAH1, CCL15, NBN, CA9, PROC, BAG6, CLEC10A, ACTN4, TNFSF12, ANGPT2, S100A4, CCT5, SULT1A1, IL13, CCN1, ANXA10, TNFRSF4, CXCL13, SERPINB6, IFNL1, RBKS, CTSL, KYNU, APOM, CD200, PRKAB1, CD63, MAD1L1, FCRL6, PTPRM, CASP2, ERBIN, TFF2, SDC1, CRKL, GAS6, WFDC2, VWC2, AOC1, CD274, SEMA7A, LY75, DNAJB1, SCARA5, IL10, SFRP1, SEMA3F, TIMP4, COCH, CXCL6, WIF1, LILRB4, NPPC, TRAF2, ITGB5, ANGPTL7, SLITRK2, TNFAIP8, EGLN1, IL2RB, MPO, CCL19, TUBGCP5, CASP3, SH2B3, EPHB6, ACAN, IL1R2, CD84, PDP1, CXCL16, FSTL3, IL36R, KIFBP, CD8A, PREB, SCG2, BID, CCL16, PRKCQ, CRTAC1, CNTN1, PLTP, NT5C3A, CLSPN, LAG3, TNFRSF10B, GPNMB, CSF1, SNAP23, CLEC7A, CDC27, MANSC1, PLIN1, NPTXR, MMP3, TNC, S100A16, TSHB, GALNT7, MFGE8, IGF1R, GDF15, SDC4, NADK, CETN2, ANGPTL1, CR2, LYPD1, CXCL8, ICAM5, ITGA11, VSIG4, PVALB, TLR3, TGFA, DLK1, HMBS, IL6, SOD1, PLA2G10, TP53, CARHSP1, CD99L2, CDNF, BST1, ADGRG2, ABHD14B, NCAN, LY9, KPNA1, WASF1, IRAG2, TPMT, CA13, MESD, DDC, MRC2, APBB1IP, OSM, CLEC4A, CLIP2, TSLP, SLAMF8, NOTCH1, CHL1, PLXDC1, MAPT, IL1B, LAIR2, TXNDC5, CEACAM5, SIT1, OPTC, IL15, RAB6A, MANF, TPT1, FGF19, CCL2, NTRK3, RSPO3, BCR, IL4R, RASSF2, WAS, SULT2A1, IL13RA1, FLI1, CA14, PRTFDC1, DCTN1, MARCO, IGSF3, TACC3, HBQ1, PMVK, TXLNA, TNF, GRN, TBL1X, CD207, RP2, ARSB, SCARF2, DCBLD2, XCL1, EDA2R, CRH, CHIT1, JUN, TNFRSF13B, CEACAM1, FLT4, PRSS27, TANK, EREG, NCAM1, KLK13, ADAMTS13, CD300C, CTSC, SPINT2, NRP1, CD83, DCTN2, ICAM1, AGRP, SPP1, CD300LG, FRZB, METAP1, COMT, CALCA, BTC, CHI3L1, ITGA6, NELL1, TACSTD2, LYVE1, CCL8, ATP6V1D, ANXA11, TINAGL1, ADGRG1, PSG1, FHIT, ENPP7, AARSD1, LAMA4, CRIM1, JCHAIN, KIT, ICOSLG, PSPN, LEPR, GSTP1, NAA10, VAMP5, AXIN1, TGFBR3, SRC, MATN2, RFNG, WFIKKN1, C1QA, NXPH1, HDGF, SIGLEC1, CNDP1, GFRA3, CRNN, CD4, IL2, TNFSF10, FCGR3B, RSPO1, GHRL, CLSTN1, CDH1, MVK, SPON2, PVR, IRF9, GAL, PDGFC, CD48, AHCY, FLT3, CXADR, ACVRL1, FBP1, UNC5C, ATP6V1F, SMOC2, VASN, ST6GAL1, CD28, TGFBR2, ANGPTL3, BGN, VCAN, KAZALD1, GP1BA, TNFSF11, CTSO, MEP1B, TMSB10, HMOX1, CDH2, DLL1, EDIL3, CPVL, TFPI2, FXYD5, NFKBIE, LCN2, PTK7, CDH5, THOP1, CLEC4C, ADGRE2, CD209, CCL17, GGA1, AIMP1, PAMR1, TNFSF13B, FUS, TNFRSF6B, PTPN6, SIRPB1, TDRKH, FUT8, FAM3B, GUSB, MIA, ACP6, ITM2A, SLAMF1, CTSV, MSLN, CCL24, SPINK1, SRP14, MSR1, DPP4, TPPP3, CDCP1, PPP3R1, BTN3A2, CD22, NCLN, PAK4, CFC1, CDHR2, CCL20, FAS, PGF, THBS2, CLUL1, CNTN5, CTF1, LTBP3, TNNI3, STAMBP, SH2D1A, LAYN, CST5, FETUB, PPY, LRIG1, CXCL1, STIP1, SIRT2, XG, GPC1, TGFBI, DGKZ, SERPINA7, IL7R, LAP3, CD109, SFTPD, NGF, PTN, FOLR3, BOC, TREM1, PRCP, IFNGR2, SELP, LAT2, FAM3C, ITGB1BP1, CD200R1, LTBR, MSMB, YES1, VWA1, PSME1, SOD2, TFF3, FCN2, TRRAP, CCL23, HPGDS, COL1A1, CCDC80, FUCA1, CCL25, CGB3, PPP1R9B, LPL, MMP12, LGALS7, EGF, MB, ARG1, PODXL2, TOP2B, FCAR, SLAMF7, CLEC5A, MCFD2, TNFRSF21, SNAP29, CSF2RA, SERPINA5, CTSS, ALDH3A1, LTA, ESM1, CD40LG, CD40, CD74, AXL, VIM, CAPG, IFNGR1, CALR, HSPG2, CLEC4G, S100A12, PIK3AP1, EGFL7, HS6ST1, IL17RA, TNFRSF10C, CTRC, FCRL3, FGFBP1, BST2, FKBP4, ENPP2, NUB1, HSPB6, CD300E, HAGH, RETN, LYPD3, LTBP2, CA12, TNFSF14, ALCAM, VSTM1, ATG4A, DIABLO, ANXA4, PLXNA4, TRIM21, PLAUR, PGLYRP1, CDH17, CD2AP, CDH3, CA3, GCNT1, CRADD, MAEA, CRTAM, EGFR, VMO1, IL7, CD177, DSG4, IL1R1, PTS, NFATC3, STX6, GBP2, PSIP1, COL18A1, NMNAT1, ZBTB16, MGMT, RELT, TNFRSF11B, PRSS8, IL10RA, TNFRSF10A, DDR1, DSG3, SCGB3A2, FCRL1, ANG, PDCD1, NOMO1, SCLY, GLB1, ASGR1, CXCL5, QDPR, RNF31, DKK3, LAT, CD70, CEACAM3, PPIB, IL17C, NQO2, FES, HEXIM1, IL33, NCF2, HS3ST3B1, IL5, PHOSPHO1, PON2, SPINK5, MFAP5, BANK1, HSD11B1, TXNDC15, CBL, NECTIN4, WASF3, ANGPT1, ALDH1A1, TMPRSS5, ICAM3, ERBB4, OSMR, AMN, IRAK4, CPA2, CLEC14A, CD1C, LILRB1, CNTN4, MBL2, CD79B, MET, PI3, CD46, DPP10, MAP4K5, ROBO2, THBS4, PFDN2, STXBP3, FLT1, CD302, MATN3, PRDX1, EIF5A, NPDC1, XPNPEP2, TCL1B, IL18, CDSN, CTSF, ANGPTL4, AIF1, ERBB3, TIMD4, STC1, KYAT1, ITGB1BP2, TYMP, RARRES2, REG4, EPHA10, CPE, CHRDL2, WFIKKN2, FCER2, CFHR5, CPB1, PDGFRA, GH2, ESAM, WWP2, TNFRSF14, TNFRSF1B, COL4A1, SERPINA9, REG3A, CLSTN3, TPP1, FCRL5, SFTPA1, EFEMP1, SCGN, NTF4, COMP, EFNA4, TIGAR, SEZ6L, SKAP1, SCAMP3, ITGB7, TNFRSF1A, YTHDF3, DRAXIN, CDHR5, TNXB, GKN1, CRISP2, LSP1, NID1, KIR3DL1, PODXL, UBE2F, BCAN, FABP4, RIGI, ELOA, DAG1, IGFBPL1, MIF, LEP, CRELD2, UMOD, PTPRJ, ICA1, PROK1, AZU1, CD163, PAEP, TFPI, CLEC4D, NCR1, JAM2, CNPY2, PILRA, CLMP, IL17D, MMP9, TNFRSF9, VSIG2, TREML2, EIF4G1, IL1RN, RGMB, FOXO1, PECAM1, TPSAB1, CD160, SEMA4C, B4GAT1, IKBKG, LIF, IL20RA, SPRY2, CLEC6A, CD69, IDUA, VCAM1, PARP1, RNASE3, PTX3, HAVCR2, ENG, LTA4H, P4HB, GLO1, FGFR2, CDKN1A, RGMA, CXCL14, DKKL1, L1CAM, PLA2G7, BIRC2, STX16, PCDH1, IGFBP7, DNER, REG1A, LIFR, DEFB4A, ANPEP, CCL27, CCL18, CSNK1D, FABP2, ICAM2, PPM1B, PLXNB3, DAB2, KIR2DL3, AIFM1, MLN, ARHGAP1, HGF, IGFBP1, EPO, DECR1, GLRX
